Paper: PMC11068532
Source: Rummagene, which extracts columns of genes from supplementary tables. Genes are given as human symbols even where the study used another organism, and not in the table's order.

Column: BLOODA_ADV-2023-012019-mmc1.pdf-0-Gene
Genes (31): BIRC5 C1QL1 CABLES2 CDK5RAP2 CYP2F1 DDX3X DNMT3A FAM131B FGF20 GBX2 GPD1 H2BC12 IQSEC2 KMT5A MISP MUC4 OLFML3 PCDHA9 PDCD11 RNF17 SEMA7A SHANK3 SHROOM3 SLC27A5 SLC35G6 SUPV3L1 TDRD9 TET2 TMPRSS3 VWF ZFHX3

Column: BLOODA_ADV-2023-012019-mmc1.pdf-1-UTS2
Genes (36): AMER3 ANKRD36C APAF1 BEST2 C5orf58 C9 CACNA1B CDC42BPG CHD1 CYB561D1 CYP4F22 DNMT3A DYNAP GRIA2 HDAC4 IFNA4 IGSF10 IRF6 ISY1 LRRC37A3 ME1 MTCL1 MTMR8 NIBAN2 PKP4 RHOA SHANK1 SHANK3 SLC25A52 ST6GAL2 TBX20 TET2 TMPRSS2 VGLL4 VKORC1 WDR11

Column: BLOODA_ADV-2023-012019-mmc1.pdf-2-DSC3
Genes (39): ARHGAP8 ARID3A C15orf40 CACNA1I CALCOCO1 CSMD2 CYP26B1 DDX17 DMRTA2 DNMT3A EFCAB5 EIF2AK4 ERGIC2 FYN GIMAP5 GLB1L3 HLA-DQA2 HMGB1 HRNR HYDIN ICOS IVL LGI2 MDGA2 MINK1 MUC21 NEU3 OR8G5 POTEF RILPL1 SKIDA1 SLCO2B1 SMC5 TET2 TGM4 TTC22 VCF2 ZNF506 ZNF721

Column: BLOODA_ADV-2023-012019-mmc1.pdf-3-KIT
Genes (39): ANKRD11 ASPH BTK CD163L1 CDIP1 CIRSR CITED1 CRIPT CYTH4 DNMT3A ECPAS FAT3 HSPB6 KALRN KCNK2 KIF13B KLF17 KLF3 KRT78 LAMA5 LDB2 LPAR1 MAGEB2 MYL1 NDST1 NFKBIZ NRAP PCDHA12 PCDHGB6 PCLO PEX7 PGAM2 POLL SULF1 TET2 TOP6BL TRMU VPS35L ZNF486

Column: BLOODA_ADV-2023-012019-mmc1.pdf-4-MYRF
Genes (39): ACAD10 AHNAK2 ANKRD30A APOB APOBEC2 ARMC3 BTG1 C11orf87 CHRNA10 CHRNB4 CIC CLEC14A COQ9 DMBT1 DNAJC14 DOCK3 DPYSL5 EIF3D EML1 EPPK1 LRTM3 OPLAH OR2M5 PCDHGB1 PCM1 PDE4D PPAT PRKCD RHOA SDHD SLC25A39 TBXA2R TESK1 TET2 TRIO ZNF285 ZNF358 ZNF717 ZZEF1

Column: BLOODA_ADV-2023-012019-mmc1.pdf-5-FAM171A1
Genes (39): DISP3 FAM50B FIP1L1 FOXD4L1 GARIN5B GJC1 GK5 GLYATL3 H3C13 H3C2 HLA-B HLA-DQA2 ITGA2B ITIH6 KRT6C KRT8 LAMA1 LDLRAD3 MEGF10 MEGF6 NCKAP1L NLRP5 NPFFR1 NR2F2 OR2M2 PDE1C PDIA4 PDZD8 PLXNB1 PPP2CB PWWP2B SERPINA11 SGSM3 SLMAP SOCS1 STAT3 TENM1 TRAPPC4 TYRP1

Column: BLOODA_ADV-2023-012019-mmc1.pdf-6-XIRP2
Genes (39): ALMS1 AQP4 ARSB BARHL2 BMP10 C1S CDC42BPB CEP170B CLHC1 CPXM1 CRMP1 CTBP2 DOCK1 DSCAM EBF3 ETV6 FAT4 FBN1 FIP1L1 GADL1 GRIK2 H2AC1 HOXB1 HSPG2 IGFBP5 INTU KRT14 KRTAP4-11 KRTAP4-9 LAMA2 LRP1B MAGI1 MARK1 MS4A15 MSN MYO5B NBEAL2 NR6A1 ZNF383

Column: BLOODA_ADV-2023-012019-mmc1.pdf-7-NRIP1
Genes (34): ADAM15 AHNAK ANKMY1 AP3B2 BPI BRAT1 BRCA2 BTG2 CALCRL OLIG2 PABPC1 PCDHGA5 PLA2G4C PNPLA1 PROM2 RLBP1 RPL10L SAMD14 SERINC2 SIGLEC1 SLC46A3 ST6GAL2 STAT3 TDRP TEX15 TMCC3 TRDN TRIO UEVLD UNC45B ZFTA ZNF106 ZNF26 ZNF521

Column: BLOODA_ADV-2023-012019-mmc1.pdf-8-CCDC140
Genes (40): CCDC27 CEP250 CMA1 CNTN5 CTBP2 DACT1 DDX3X DIPK2B DTX1 EIF4EBP3 EXOSC6 FCRL3 FRG1 FSIP2 GOLGA6A GOLGA6L2 GRM3 HLA-B HPS4 INTS1 KCNH7 KCTD8 LRBA LRFN5 MSLN NALF1 NBPF10 NHSL1 NMNAT1 NOXO1 OR5M11 PCDHB4 PHF14 PTPRG PURG PXDN PYGM REPIN1 REV3L RYR2

Column: BLOODA_ADV-2023-012019-mmc1.pdf-9-SCAF1
Genes (39): AASS ABCA13 ACTC1 ADAMTSL1 ANK2 AQR ARFGEF2 ARID3C ARL4D AZIN2 C2CD3 CACNA1D CAMSAP3 CD247 CELSR1 CLIP1 CNTLN CNTNAP1 COPS6 CYLC2 DIS3 DMD DNAH8 DSG1 FAM199X INSYN1 SDE2 SGSM1 SLC25A14 SWAP70 SYNE2 TOGARAM1 TTR TUBA3D VCX3B VPS37D ZNF446 ZNF672 ZNF729

Column: BLOODA_ADV-2023-012019-mmc1.pdf-10-FARP1
Genes (39): CDC50B FAT3 FBLIM1 FMN1 GTF3C3 H4C9 HLA-A ITGA1 KCNK10 KRT16 LMCD1 MCOLN1 MEX3B MTUS2 MYF5 OR5D13 PABPC1 PCDHA6 PDE1A PES1 PEX6 PIK3IP1 PIP4K2B PKD1L1 PRSS48 PTPRF RHBDD3 RNF152 RPS6KA6 SCAF1 SLC38A9 SOS2 SPHK2 SRD5A3 STH TMEM200C TRIM9 VPS13C WDR35

Column: BLOODA_ADV-2023-012019-mmc1.pdf-11-WRB
Genes (35): CDH22 CEBPB COL4A1 DNMT3A EPHA7 EYA2 FBLN1 FYN GLUL HLA-C KIF26A LRP5 MED14 MED24 MGAT3 NFYB NPY5R PCDHGA2 PDE4A PSME4 RPS6KA2 SCRIB SIRPB1 SLC22A24 SPATA31H1 SULF1 TENM4 TET2 YLPM1 ZC3H7A ZHX1 ZNF174 ZNF268 ZNF423 ZNF532

Column: BLOODA_ADV-2023-012019-mmc1.pdf-12-TET2
Genes (36): ABCD1 AQP11 AQP7 ARID1B ASTN1 BIRC5 BTG3 C2CD3 CCNJ CHST12 CLCN4 COL18A1 COL2A1 CR1 CTCFL CTDSP2 DDX3X DEFB129 DGKD DIPK1B FAM47B FAM8A1 FUT1 HOXA4 IGF2 KMT5A L3MBTL2 LYST MAP1B MBNL2 MEP1A MMP14 TET2 UBN2 USF3 ZNF534

Column: BLOODA_ADV-2023-012019-mmc1.pdf-13-MOCS3
Genes (40): AARD MOCS3 MRPL14 MUC6 MYH4 MYL6 MYO16 NAV2 NCAN NEK4 NSMF OLFML2A PAPPA2 PASD1 PCSK7 PLA1A PPIB PRIM1 SEC16B SEPTIN9 SLC25A14 SLC4A1AP SNN SOX6 STAT3 TAP2 TCTN1 TECTA TENM4 TMC4 TMPRSS2 TREM1 TSHZ1 TVP23C WDR87 YIF1B ZNF273 ZNF462 ZNF91 ZSWIM2

Column: BLOODA_ADV-2023-012019-mmc1.pdf-14-ARMC9
Genes (40): ASPM AXIN1 BAZ2B BTBD17 C22orf23 CAGE1 CCDC8 CCDC93 CD164 CELA1 CHD1 CPXM2 EPHX1 FAM193A FBXW7 HOXA4 IGDCC4 IL16 IPO11 JPH2 KIF24 MAP4K3 MID1 MUC16 MUC19 PRKAG1 PTPRD RND2 RXFP3 SLC37A1 ST8SIA2 SUGT1 TNRC6B TTN UGT2B11 USP20 XPNPEP1 ZNF184 ZNF195 ZNF208
